Paper: PMC5018324
Gene lists read by software from the paper's tables and supplementary files (Rummagene). Names were converted to human gene symbols, whatever the organism studied; row order is not kept.

Column: SCI2016-8035759.nxml--Gene_symbol
Caption: 4 after exposure to osteogenesis-induction medium. MSX1 knockdown decreased and increased mRNA levels of 292**3**  The list of upregulated genes in MSX1-knockdown cells (top 50)MLXIPLCRLF1ATP1A2MAP2PRODHLONRF3ERICH2DMDSAA1CLDN20PLIN4RLBP1SAA2PARD6BANO3KCNJ16LOC284561USP53CLGNPLCE1-AS1KLHDC7BPSG9ANKRD1PDE6ACOL4A4PLAC8BEST2IP6K3DNAH2INHBBLOC100506544TMEM125ORM2PCSK9CD200MFSD2AIL8FMO6PC6DSCR8LOC648149GPR18ORM1GATA3KCNB1OCA2PDZRN4
Genes (41): RLBP1, PLIN4, CD200, CRLF1, IP6K3, MFSD2A, KCNJ16, BEST2, GATA3, DMD, DNAH2, OCA2, ERICH2, PCSK9, INHBB, PLAC8, COL4A4, SAA1, PDZRN4, SAA2, GPR18, LONRF3, C6, ORM1, CXCL8, ATP1A2, PDE6A, PRODH, PSG9, PARD6B, ORM2, KLHDC7B, MLXIPL, KCNB1, MAP2, ANO3, CLGN, ANKRD1, USP53, TMEM125, CLDN20
